Paper: PMC11644116
Source: Rummagene, which extracts columns of genes from supplementary tables. Genes are given as human symbols even where the study used another organism, and not in the table's order.

Column: CBDV-21-e202401697.nxml-Table_1-Compound_1
Genes (8): C12orf57 C2 C3 C4A C5 C6 C7 C9

Column: CBDV-21-e202401697.nxml-Table_4-No_1; CBDV-21-e202401697.nxml-Table_5-No_1
Genes (11): C12orf57 C2 C3 C4A C5 C6 C7 C9 CD80 ENPP3 NDUFA2
